Paper: PMC12794315
Gene lists read by software from the paper's tables and supplementary files (Rummagene). Names were converted to human gene symbols, whatever the organism studied; row order is not kept.

Column: cs-139-24-CS20258040-s001.pdf-0-Gene_names
Genes (56): A1BG, ACTBL2, ACTG1, ACTN1, AGT, AHSG, ALB, ALDOA, ALOX12, AMBP, ANTXR2, APMAP, APOA1, APOA2, APOA4, APOA5, APOB, APOC1, APOC2, APOC3, APOC4, APOD, APOE, APOF, APOH, APOL1, APOM, ARG1, AZGP1, B2M, BLMH, BPIFB1, C1S, C3, C4A, C4B, C9, CA1, CA2, CA6, CALM3, CAMP, CAP1, CETP, CFB, CFD, CFL1, CLEC3B, CLIC1, CLU, CNDP1, DSG1, F2, FERMT3, FGA, FGB

Column: cs-139-24-CS20258040-s001.pdf-1-Gene_names
Genes (49): C1orf56, FLG2, FLNA, GAPDH, GC, GPLD1, GSN, GYPA, HAL, HBA1, HBB, HBD, HBG2, HLA-A, HLA-C, HP, HPR, HPX, HRG, IGFALS, IHH, ITGA2B, ITGB3, ITIH2, ITIH4, KNG1, LBP, LCAT, LGALSL, LPA, LRG1, LUM, MMRN2, MYH9, MYL6, NSUN2, ORM1, ORM2, PCYOX1, PDLIM1, PEX5L, PF4, PFN1, PGLYRP2, PLTP, PON1, PON3, PPBP, PRDX2

Column: cs-139-24-CS20258040-s001.pdf-2-Gene_names
Genes (35): CAVIN2, PRDX6, RAP1B, RBP4, S100A8, S100A9, SAA1, SAA2, SAA4, SERPINA1, SERPINA10, SERPINA3, SERPINA4, SERPINA5, SERPINA6, SERPINA7, SERPINC1, SERPIND1, SERPINF1, SERPINF2, SERPING1, SH3BGRL3, SLC4A1, SPTA1, TF, THBS1, TLN1, TPM3, TPM4, TTN, TTR, TUBA1C, VCL, VTN, YWHAZ

Column: cs-139-24-CS20258040-s001.pdf-3-Unnamed_0
Genes (31): A1BG, AGT, AHSG, APOA1, APOA2, APOA4, APOC1, APOC2, APOC3, APOD, APOE, APOF, APOH, APOL1, APOM, C3, C4B, CA1, CETP, CLU, FGB, GSN, HBB, HPR, HPX, ORM1, ORM2, SERPINA1, SERPINA3, SERPIND1, SERPINF2

Column: cs-139-24-CS20258040-s001.pdf-4-Unnamed_0
Genes (16): ALB, AMBP, AZGP1, CLEC3B, GC, KNG1, LCAT, PLTP, PON1, PON3, RBP4, SAA1, SERPINF1, TF, TTR, VTN
